Paper: PMC11110342
Source: Rummagene, which extracts columns of genes from supplementary tables. Genes are given as human symbols even where the study used another organism, and not in the table's order.

Column: 11658_2024_Article_594.nxml-Table_1-SR_protein
Genes (6): SRSF6, SRSF3, SRSF7, SRSF1, TRA2B, TRA2A

Column: 11658_2024_Article_594.nxml-Table_1-Target_RNA
Genes (5): TRA2B, SRSF6, TRA2A, SRSF3, SRSF7
